Paper: PMC4183742
Gene lists read by software from the paper's tables and supplementary files (Rummagene). Names were converted to human gene symbols, whatever the organism studied; row order is not kept.

Column: v1.xml-Table_2-Gene
Genes (9): RARRES1, NGF, FRZB, GSTM2, TFF1, ASCL2, ACTG2, TFAP2C, GSTM1
